Paper: PMC10096092
Gene lists read by software from the paper's tables and supplementary files (Rummagene). Names were converted to human gene symbols, whatever the organism studied; row order is not kept.

Column: materials-16-02684.nxml--Specimens
Caption: The heat of hydration values per gram of cement after 48 h (**Table 5**)  Hydration heat [J/gCEM] of OPC-20NCC and OPC-15LP-30NCC(+5G) systems after 48 hOPCPLCNCC-1NCC-2NCC-3NCC-4
Genes (5): CCL13, CCL14, CCL15, CCL16, HSPG2
